Gene lists read by software from the paper's tables and supplementary files (Rummagene). Names were converted to human gene symbols, whatever the organism studied; row order is not kept.

Genes (5): TP53, ESR1, MYC, CASP3, AKT1
Column: 12906_2024_Article_4600.nxml-Table_1-Gene

Paper: PMC11325759
